Paper: PMC9768104
Source: Rummagene, which extracts columns of genes from supplementary tables. Genes are given as human symbols even where the study used another organism, and not in the table's order.

Column: v1.xml-Table_1-Analytes
Genes (15): IL6, IL7, IL5, IL4, IL2, IL17A, CCL17, IL13, CCL13, TNF, IL10, IL15, CCL2, CXCL10, VEGFA
